Paper: PMC10916124
Source: Rummagene, which extracts columns of genes from supplementary tables. Genes are given as human symbols even where the study used another organism, and not in the table's order.

Column: 12864_2024_10174_MOESM1_ESM.xlsx-Supplementary_Table_6-Supplementary_Table_6
Genes (464): A2M ABCA1 ABCG1 ABLIM3 ACER3 ACKR1 ACKR3 ACSL5 ACVR2A ACVRL1 ADAMTS9 ADAMTSL4 ADCY4 ADGRF5 ADGRG1 ADGRL4 ADM ADRB2 AFF1 AKAP12 AKNA AKT3 ALOX5 ANGPT2 ANGPTL2 AP1S2 APOL1 APOLD1 AQP1 ARHGAP23 ARHGAP31 ARPC1B ARRB1 ASAP1 ASRGL1 ATOH8 ATP10D B3GNT5 BCL6B BCOR BDKRB2 BIN3 BMPR2 BTNL9 BUD13 C1QA C1QB C1QC C1orf115 C1orf54 C2CD2 C2CD4B C3AR1 C5AR1 CABLES1 CACHD1 CALCRL CAMK1D CAMSAP2 CARD6 CARD8 CCDC18 CCDC69 CCDC88A CCL14 CCRL2 CD14 CD200 CD302 CD34 CD36 CD4 CD40 CD53 CD74 CD84 CD93 CDC42EP3 CDC42EP4 CDH13 CDH5 CDK17 CDKN1A CERK CHD7 CHST11 CHST3 CLDN5 CLEC14A CLSTN3 CMTM8 CNKSR3 CNRIP1 CNST COL15A1 COL4A2 COL5A2 COXFA4L2 CPED1 CPM CRACDL CSF3 CYBB CYP1A1 CYRIA CYTH1 DHRS3 DLC1 DLL1 DOC2B DOCK4 DOCK9 DUSP6 EBF1 ECE1 ECSCR EDNRB EFNB1 EGFL7 EHBP1L1 EHD4 ELF2 ELF4 ELMO1 EMCN EMILIN2 EMP1 ENG ENPP2 EPAS1 EPB41L3 ERG ESAM ESM1 ETS1 EVI2B F2RL3 FABP4 FABP5 FAM135A FAM184A FCGR2A FCHSD2 FHL1 FILIP1 FLI1 FLT1 FMNL1 FMNL2 FMNL3 FN1 FNIP2 FOXO1 FPR3 FRMD3 FRMD4A FRY FURIN FXYD6 FYN FZD4 GADD45G GASK1B GATA2 GDF11 GFOD1 GIMAP1 GIMAP4 GIMAP7 GIT1 GJA1 GJC1 GLIS2 GMFG GNA13 GNAI2 GNB4 GNG11 GPR183 GPR4 GPSM1 GPSM3 GRK5 GRN HAS1 HCLS1 HDAC9 HEG1 HEY1 HHEX HLA-DMA HLA-DQA1 HLA-DQA2 HLA-DRA HLA-DRB1 HLA-DRB5 HLX HMOX1 HOXB6 HOXD1 HOXD8 HRH1 HS3ST1 HSD17B11 HSPG2 IBA57 ICAM1 ICAM2 ID3 IFT46 IGSF6 IKZF1 IL33 IL4I1 IL6 INHBB ITGA1 ITGA5 ITGB2 ITM2A ITPKB ITPR1 ITPRIP JAM2 JDP2 KALRN KATNAL1 KBTBD2 KCTD12 KDR KLF7 KLHL15 KLHL5 KSR1 L3MBTL3 LAIR1 LAMA4 LAMB1 LAPTM5 LAT LAYN LCP2 LDB2 LGALS9 LIFR LIMD2 LIMS2 LMO2 LOXL2 LRCH1 LRG1 LRRC32 LRRC4 LRRC8C LST1 LUZP1 LY96 LYZ MAP3K11 MCAM MCF2L MCTP1 MECOM MEF2A MEF2C MGAT1 MGAT4A MLKL MMP9 MN1 MNDA MPDZ MRC1 MS4A4A MS4A7 MSR1 MSX1 MYCT1 MYO5A NAV1 NCF1 NDRG1 NOSTRIN NOTCH1 NOTCH4 NR4A2 NRN1 NRP1 NRP2 NUAK1 NXN OLFM1 OSBPL1A PAG1 PALMD PARVB PCDH1 PCDH17 PCSK5 PDE2A PDE4A PDGFB PECAM1 PELI1 PELI2 PGF PHACTR1 PHACTR2 PICALM PIK3C2B PIK3R3 PITPNC1 PKIG PLA2G15 PLCG2 PLEKHG1 PLEKHO1 PLEKHO2 PLPP1 PLVAP PLXDC2 PLXNA2 PLXND1 PODXL PPARG PPFIBP1 PRDM1 PRKCH PTGER2 PTGER4 PTK2B PTPN7 PTPRB PTPRC PTPRE PTPRM RAI14 RAMP2 RAMP3 RAPGEF2 RAPGEF4 RAPGEF5 RAPH1 RASD2 RASGEF1B RASGRP3 RASSF4 RBMS3 RBP4 RCSD1 RELL1 RFTN1 RGCC RGS1 RGS3 RGS5 RHOJ RHOU RIMKLB RIN2 RND1 RNF19B RPGR S1PR1 SAMD9L SCARB1 SEC14L1 SEL1L3 SELE SELP SERPINE1 SGK1 SH2B3 SH3KBP1 SH3TC1 SHE SIK2 SIRPA SKAP2 SKIL SLC12A6 SLC16A3 SLC16A7 SLC38A10 SLC41A1 SLC6A6 SLCO2B1 SLCO4A1 SLF1 SLFN11 SMAD7 SNAI1 SNX11 SNX29 SOX13 SOX17 SOX18 SPI1 SPP1 SPRED2 SPRY1 SPRY4 SRGAP2 SRGAP2B SRGAP2C SRGN SRPX2 SSBP3 SSH1 SSTR2 ST3GAL2 ST3GAL6 ST6GAL1 STC1 STING1 SYNE1 SYNPO TAMALIN TBC1D1 TCF4 TFEB TFPI2 THBD TIE1 TIFA TIMP3 TINAGL1 TLE3 TLL1 TLR4 TMBIM1 TMEM204 TMEM255B TMTC1 TNFRSF1B TNFSF13B TNS1 TPST2 TRIB2 TSHZ1 TSHZ2 TSPAN12 TSPAN14 TSPAN7 TTBK2 TXNIP UACA UBE2O UBXN8 UNC5B UPP1 USF2 VAMP5 VCAN VOPP1 VWF WIPF1 WNT2B XAF1 ZEB1 ZNF275 ZNF521 ZNF668 ZNF697

Column: 12864_2024_10174_MOESM1_ESM.xlsx-Supplementary_Table_6-The_downstream_genes_targeted_by_FLI1_The_ligand_vs_receptor_pairs_genes
Genes (847): ACKR1 ACKR2 ACKR3 ACKR4 ACVR2A ACVR2B ADCYAP1 ADCYAP1R1 ADGRE5 ADIPOQ ADIPOR1 ADIPOR2 ADM ADORA1 ADORA2A ADORA2B AGRN AGT AGTR1 ALCAM ALK AMH ANGPT1 ANGPT2 ANGPTL1 ANGPTL2 ANGPTL3 ANGPTL4 ANGPTL7 ANXA1 APELA APLN APLNR APP AREG ARTN AVP AVPR1A AVPR1B AVPR2 AXL BAG6 BDKRB1 BDKRB2 BDNF BMP10 BMP15 BMP2 BMP4 BMP5 BMP6 BMP7 BMP8A BMP8B BTC BTLA C3 C3AR1 C4A C5 C5AR1 CADM1 CADM3 CALCA CALCB CALCR CALCRL CAP1 CCK CCKAR CCKBR CCL1 CCL11 CCL13 CCL14 CCL15 CCL16 CCL17 CCL18 CCL19 CCL2 CCL20 CCL21 CCL22 CCL23 CCL24 CCL25 CCL26 CCL27 CCL28 CCL3 CCL3L1 CCL3L3 CCL4 CCL5 CCL7 CCL8 CCR1 CCR10 CCR2 CCR3 CCR4 CCR5 CCR6 CCR7 CCR8 CCR9 CD1D CD209 CD22 CD226 CD244 CD27 CD274 CD28 CD34 CD36 CD4 CD40 CD40LG CD44 CD46 CD47 CD48 CD55 CD6 CD69 CD70 CD72 CD74 CD80 CD86 CD8A CD8B CD8B2 CD96 CD99 CD99L2 CDH1 CDH11 CDH15 CDH2 CDH4 CDH5 CEACAM1 CEACAM5 CGA CHAD CHRNA1 CHRNA10 CHRNA2 CHRNA3 CHRNA4 CHRNA5 CHRNA6 CHRNA7 CHRNA9 CHRNB1 CHRNB2 CHRNB3 CHRNB4 CHRND CHRNE CHRNG CLCF1 CLDN11 CLEC1B CLEC2A CLEC2B CLEC2D CLEC2L CMKLR1 CMKLR2 CNTF CNTN1 CNTN2 COL1A1 COL1A2 COL2A1 COL4A1 COL4A2 COL4A3 COL4A4 COL4A5 COL4A6 COL6A1 COL6A2 COL6A3 COL6A5 COL6A6 COL9A1 COL9A2 COL9A3 COMP CORT CR2 CRH CRHR1 CRHR2 CSF1 CSF1R CSF2 CSF3 CSF3R CSPG4 CTF1 CTLA4 CTSG CX3CL1 CX3CR1 CXCL1 CXCL10 CXCL11 CXCL12 CXCL13 CXCL16 CXCL2 CXCL3 CXCL5 CXCL6 CXCL8 CXCL9 CXCR1 CXCR2 CXCR3 CXCR4 CXCR5 CXCR6 DAG1 DHH DLK1 DLL1 DLL3 DLL4 DMP1 DSC1 DSC2 DSC3 DSG1 DSG2 DSPP EDA EDA2R EDAR EDN1 EDN2 EDN3 EDNRA EDNRB EFNA1 EFNA2 EFNA3 EFNA4 EFNA5 EFNB1 EFNB2 EFNB3 EGF EGFR ENHO ENTPD1 EPGN EPHA1 EPHA2 EPHA3 EPHA4 EPHA5 EPHA7 EPHA8 EPHB1 EPHB2 EPHB3 EPHB4 EPHB6 EPO EPOR ERBB3 ERBB4 EREG ESAM F11R F2 F2R F2RL1 F2RL2 F2RL3 FAS FASLG FCER2 FGF1 FGF10 FGF16 FGF17 FGF18 FGF19 FGF2 FGF20 FGF21 FGF22 FGF23 FGF3 FGF4 FGF5 FGF6 FGF7 FGF8 FGF9 FGFR1 FGFR2 FGFR3 FGFR4 FLT1 FLT3 FLT3LG FLT4 FN1 FPR1 FPR2 FSHB FSHR FZD1 FZD10 FZD2 FZD3 FZD4 FZD5 FZD6 FZD7 FZD8 FZD9 GAL GALP GALR1 GALR2 GALR3 GAS6 GCG GCGR GDF1 GDF10 GDF11 GDF15 GDF2 GDF3 GDF5 GDF6 GDF7 GDF9 GDNF GH1 GHR GHRH GHRHR GHRL GHSR GIP GIPR GLG1 GLP1R GLP2R GNRH1 GNRHR GP1BA GP6 GPR19 GPR37 GPR37L1 GPR83 GRN GRP GRPR GUCA2A GUCA2B GUCY2C GZMA HAVCR2 HBEGF HCRT HCRTR1 HCRTR2 HGF HLA-A HLA-B HLA-C HLA-DMA HLA-DMB HLA-DOA HLA-DOB HLA-DPA1 HLA-DPB1 HLA-DQA1 HLA-DQA2 HLA-DQB1 HLA-DRA HLA-DRB1 HLA-DRB3 HLA-DRB4 HLA-DRB5 HLA-E HLA-F HLA-G HSPG2 IAPP IBSP ICAM1 ICAM2 ICAM5 ICOS ICOSLG IFNA1 IFNA10 IFNA13 IFNA14 IFNA16 IFNA17 IFNA2 IFNA21 IFNA4 IFNA5 IFNA6 IFNA7 IFNA8 IFNB1 IFNE IFNG IFNK IFNW1 IGF1 IGF1R IGF2 IGF2R IGFL3 IGFLR1 IGSF11 IHH IL10 IL11 IL13 IL13RA1 IL13RA2 IL15 IL16 IL17A IL17B IL17C IL17F IL17RB IL18 IL19 IL1A IL1B IL1R2 IL2 IL20 IL21 IL22 IL24 IL25 IL26 IL3 IL31 IL33 IL34 IL36A IL36B IL36G IL36RN IL37 IL38 IL4 IL4R IL5 IL6 IL7 IL9 INHBA INHBB INHBC INHBE INS INSL3 INSL5 INSR ITGAL ITGB2 JAG1 JAG2 JAM2 JAM3 KDR KIR2DL1 KIR2DL2 KIR2DL3 KIR2DS1 KIR2DS4 KIR3DL1 KIR3DL2 KIR3DL3 KIR3DS1 KISS1 KISS1R KIT KITLG KLK3 KLRB1 KLRC1 KLRC2 KLRG1 KLRK1 KNG1 L1CAM LAMA1 LAMA2 LAMA3 LAMA4 LAMA5 LAMB1 LAMB2 LAMB3 LAMC1 LAMC2 LAMC3 LCK LEP LEPR LGALS9 LHB LHCGR LIF LILRB1 LILRB2 LILRB3 LRP1 LRRC4 LRRC4B LRRC4C LTA LTBR MADCAM1 MAG MARCO MAS1 MC1R MC2R MC3R MC4R MC5R MCAM MCHR1 MDK MERTK MET MIF MPL MPZ MPZL1 MRC1 MSTN NAMPT NCAM1 NCAM2 NCR3 NECTIN1 NECTIN2 NECTIN3 NECTIN4 NEGR1 NFASC NGF NGFR NLGN1 NLGN2 NLGN3 NMB NMBR NMS NMU NMUR1 NMUR2 NODAL NOTCH1 NOTCH2 NOTCH3 NOTCH4 NPB NPBWR1 NPFF NPFFR1 NPFFR2 NPPA NPPB NPPC NPR1 NPR2 NPR3 NPS NPSR1 NPVF NPW NPY NPY1R NPY2R NPY4R NPY5R NRCAM NRG1 NRG2 NRG3 NRG4 NRTN NRXN1 NRXN2 NRXN3 NTF3 NTF4 NTNG1 NTNG2 NTRK1 NTRK2 NTRK3 NTS NTSR1 NTSR2 NUCLEOLIN OCLN OPRD1 OPRK1 OPRL1 OPRM1 OSM OSTN OXT OXTR PARD3 PDCD1 PDCD1LG2 PDGFA PDGFB PDGFC PDGFD PDGFRA PDGFRB PDYN PECAM1 PENK PF4 PF4V1 PGF PILRA PLG PLXNA1 PLXNA2 PLXNA3 PLXNA4 PLXNB1 PLXNB2 PLXNB3 PLXNC1 PLXND1 PMCH PODXL POMC POSTN PPBP PPY PRL PRLH PRLHR PRLR PROK1 PROK2 PROKR1 PROKR2 PROS1 PRSS1 PRSS2 PRSS3 PSAP PSPN PTH PTH1R PTH2 PTH2R PTHLH PTN PTPRC PTPRF PTPRM PTPRZ1 PVR PYY QRFP QRFPR RAET1E RAET1G RARRES2 RELN RETN RLN1 RLN3 RXFP1 RXFP2 RXFP3 RXFP4 SAA1 SCGB3A2 SCT SCTR SDC1 SDC2 SDC3 SDC4 SELE SELL SELP SELPLG SEMA3A SEMA3B SEMA3C SEMA3D SEMA3E SEMA3F SEMA3G SEMA4A SEMA4C SEMA4D SEMA4G SEMA5A SEMA5B SEMA6A SEMA6B SEMA6D SEMA7A SHH SIGLEC1 SLURP1 SLURP2 SORT1 SPN SPP1 SST SSTR1 SSTR2 SSTR3 SSTR4 SSTR5 SV2A SV2B SV2C TAC1 TAC3 TAC4 TACR1 TACR2 TACR3 TEK TGFA TGFB1 TGFB2 TGFB3 TGFBR2 THBS1 THBS2 THBS3 THBS4 THPO THY1 TIGIT TLR4 TMIGD3 TNC TNF TNFRSF10A TNFRSF11A TNFRSF11B TNFRSF12A TNFRSF13B TNFRSF13C TNFRSF14 TNFRSF17 TNFRSF18 TNFRSF1A TNFRSF1B TNFRSF25 TNFRSF4 TNFRSF8 TNFRSF9 TNFSF10 TNFSF11 TNFSF12 TNFSF13 TNFSF13B TNFSF14 TNFSF15 TNFSF18 TNFSF4 TNFSF8 TNFSF9 TNN TNR TNXB TRH TRHR TSHB TSHR TSLP TYRO3 UCN UCN2 UCN3 ULBP1 UTS2 UTS2B UTS2R VCAM1 VEGFA VEGFB VEGFC VEGFD VIP VIPR1 VIPR2 VSIR VTN VWF WNT1 WNT10A WNT10B WNT11 WNT16 WNT2 WNT2B WNT3 WNT3A WNT4 WNT5A WNT5B WNT6 WNT7A WNT7B WNT8A WNT8B WNT9A WNT9B XCL1 XCL2 XCR1

Column: 12864_2024_10174_MOESM1_ESM.xlsx-Supplementary_Table_7-The_expression_correlation_between_Fli1_and_biomarkers_of_immune_cells
Genes (21): CCR7 CD163 CD19 CD1C CD4 CD79A CD8A CD8B CEACAM8 HLA-DPA1 HLA-DPB1 HLA-DQB1 HLA-DRA IRF5 ITGAM ITGAX MS4A4A NOS2 NRP1 PTGS2 VSIG4
